Paper: PMC1208855
Source: Rummagene, which extracts columns of genes from supplementary tables. Genes are given as human symbols even where the study used another organism, and not in the table's order.

Column: 1471-2105-6-204.nxml--Test_Gene
Caption: We also tested the performance of the prediction methods on a test set of 1**3**  Predictive performance on a test set of genesCYP3A4CYP3A7CYP3A5SRPCYP51A1CRYZSMN2HOXA9CDC2L5AKAP9VIKATP5J2PFKB4
Genes (12): SMN2, CYP3A7, CYP51A1, CYP3A4, ZNF655, HOXA9, ATP5MF, CDK13, CRYZ, CYP3A5, AKAP9, UCN2
